Gene lists read by software from the paper's tables and supplementary files (Rummagene). Names were converted to human gene symbols, whatever the organism studied; row order is not kept.

Genes (12): LMF1 APOA1 GPIHBP1 CETP ANGPTL3 LPL APOE APOA5 APOA4 GCKR TRIB1 APOB
Column: main.nxml--Unnamed_0
Caption: Supplemental Table S2. Types and gene distributions of those rare variants were listed in **Table 2**  Carrier frequencies for rare variants found in the studyLPLLMF1GPIHBP1APOA5GCKRCETPTRIB1APOEAPOBAPOA4APOA1ANGPTL3LPL molecular regulating variantAPOA1/C3/A4/A5 variant≥1 variant in all sequenced genes

Paper: PMC6306308
